Paper: PMC13572352
Source: Rummagene, which extracts columns of genes from supplementary tables. Genes are given as human symbols even where the study used another organism, and not in the table's order.

Column: 18_2026_6312_MOESM5_ESM.docx-3-Gene_name
Genes (10): MARCKSL1 MYC GAPDH SLC19A1 PLK1 MCM5 PUS1 PRKN SRM SLC29A2
